Paper: PMC11587871
Gene lists read by software from the paper's tables and supplementary files (Rummagene). Names were converted to human gene symbols, whatever the organism studied; row order is not kept.

Column: peerj-12-18543-s004.pdf-3-Sample_Count; peerj-12-18543-s005.pdf-3-Sample_Count
Genes (22): ACKR2 ARHGEF15 ATP5PF BAG6 C6orf47 CENPX CLIC1 ELSPBP1 F10 F11 F12 F2 F3 F5 F7 F8 F9 GPANK1 MAB21L3 PRB3 UBA7 USE1

Column: peerj-12-18543-s004.pdf-15-1
Genes (8): ACKR2 C2 C3 C4A C5 C6 DIO2 MAB21L3

Column: peerj-12-18543-s005.pdf-15-1
Genes (10): ACKR2 C2 C3 C4A C5 C6 DIO2 MAB21L3 PLEKHM1 TWF1
